Source: Rummagene, which extracts columns of genes from supplementary tables. Genes are given as human symbols even where the study used another organism, and not in the table's order.

Genes (8): IL6 RELA GAPDH NFKBIA TNF CXCL10 NLRP3 CXCL1
Column: v1.xml-Table_1-Gene

Paper: PMC13651154
